Gene lists read by software from the paper's tables and supplementary files (Rummagene). Names were converted to human gene symbols, whatever the organism studied; row order is not kept.

Genes (514): A4GALT, AARS1, ABL1, ACAA1, ACO2, ACOX1, ACTB, ACTN1, ACTN4, ACVR2A, ADH5, ADIPOR2, ADK, ADRB3, ADSS2, AGPAT4, AK1, AK2, AKAP1, AKAP12, ALDH3A2, ALG3, ALG8, ANAPC11, ANAPC4, ANAPC5, ANXA6, ARF6, ARHGAP35, ARPC5, ARPC5L, ATF2, ATF3, ATIC, ATM, ATP1B1, ATP1B2, ATP5F1A, ATP5MC1, ATP5MC2, ATP5MG, ATP5PO, ATP6V0D1, ATP6V1A, ATP6V1F, ATP6V1G2, B3GNT3, B3GNT5, B4GALT3, BAIAP2, BAX, BCAT1, BCAT2, BCL2L11, BDNF, BIRC2, BIRC5, BNIP3L, BUB1B, CACYBP, CADM1, CAMK2D, CAPN5, CASP2, CASP3, CBL, CCND1, CCND2, CCND3, CCNE1, CCNG1, CD2BP2, CD38, CD80, CDC14A, CDC14B, CDC20, CDC25B, CDC26, CDH1, CDH2, CDK16, CDK2AP1, CDK4, CDK5, CDKN1B, CDT1, CHRM3, CISH, CITED2, CKB, CLDN14, CLK1, CLK2, CNN2, COL1A1, COL5A3, COL6A1, COX5A, CPSF3, CREB3L4, CSNK1A1, CSTF2T, CSTF3, CTNNA1, CTNNB1, CTSB, CXXC4, CYFIP1, DAAM1, DAG1, DAPK1, DARS1, DARS2, DAXX, DBT, DDB2, DDIT3, DGKA, DGKE, DHODH, DHX15, DIAPH1, DLL1, DPAGT1, DPYS, DPYSL2, DPYSL5, DTYMK, DUSP1, DUSP6, DUT, E2F3, E2F4, EBP, EDA, EDN1, EEF1B2, EEF2, EEF2K, EFNA1, EFNB2, EIF1AY, EIF2S1, EIF2S3, EIF4A1, EIF4A2, EIF4EBP1, EIF5B, ELK1, ENO1, EPAS1, EPHA2, EPHA4, EPHB4, ERBB3, ESCO2, ETFA, ETS1, EXT1, FARSA, FCGR2B, FGF19, FGF4, FGFR2, FLCN, FN1, FOXO1, FOXO3, FZD10, FZD2, FZD8, GABRP, GADD45A, GADD45G, GALNT7, GART, GATA3, GBA2, GCNT2, GGT1, GJA1, GJB3, GJB5, GLB1, GLG1, GLI1, GMPR2, GNA13, GOT1, GPD2, GPX1, GRB7, GRIA3, GSK3A, GSTM5, GTF2A1, GTSE1, GUK1, HDAC2, HDAC6, HELLS, HERPUD1, HHIP, HK2, HS3ST3B1, HS6ST2, HSPA8, HSPB1, IARS1, IARS2, ID2, IDH2, IDH3G, IGFBP2, IL20RA, IL23A, INA, IPMK, IRF9, IRS1, ITGA1, ITGA9, ITGB3BP, ITPK1, JAK3, JAM2, JUN, JUNB, JUND, KARS1, KCNJ3, KISS1R, KIT, KLF5, KLF9, L1CAM, LAMA1, LAMC2, LARS1, LCK, LDHA, LEFTY1, LEFTY2, LHB, LMNB1, MAN1A2, MAOA, MAP1B, MAP2K3, MAP2K5, MAP3K6, MAP4K4, MAPK11, MAPK8IP2, MAPKAPK3, MARCKS, MAX, MC5R, MCL1, MCM3, MCM7, MEF2D, METTL3, MGAT1, MLH1, MPZL1, MRE11, MSN, MTHFD1, MYC, MYD88, MYEF2, MYL11, MYL4, NCK2, NCOA4, NDUFA7, NDUFS2, NDUFS6, NDUFS8, NDUFV3, NECTIN2, NECTIN3, NEFL, NFAT5, NFATC1, NFATC2, NFATC3, NFATC4, NFKBIA, NFKBIL1, NME1, NME4, NME6, NODAL, NOLC1, NOTCH1, NOTCH4, NR0B1, NRAS, NT5C2, NUDT9, ODC1, OGT, ORC2, P4HB, PABPC1, PAFAH2, PAICS, PARP1, PCCB, PCYT1B, PDE10A, PDE8A, PDHA1, PDIA4, PDK1, PELP1, PERP, PFKP, PGK1, PIAS4, PIM1, PLA2G6, PLCB3, PLCD3, PLCG2, PLPP3, PLXNA2, PLXNB1, PML, POLA1, POLA2, POLD2, POLH, POLI, POLR1A, POLR1D, POLR3G, PORCN, PPA1, PPID, PPM1A, PPM1G, PPM1J, PPP1CA, PPP1CC, PPP2R1A, PPP2R5C, PRIM2, PRKCI, PRKDC, PRMT7, PRPF3, PRPF4, PRPH, PRUNE1, PSEN1, PSMA3, PSMB3, PSMD14, PTBP1, PTBP2, PTCH1, PTCH2, PTPN6, RAB5A, RAC1, RAD1, RAD50, RAD9A, RALA, RALB, RASGRP2, RB1, RBL2, RBPJ, RDX, REV3L, RFC1, RGS10, RGS11, RGS16, RIPK1, RNMT, RNPS1, RPA2, RPL17, RPL18, RPL18A, RPL19, RPL23, RPL23A, RPL27, RPL27A, RPL3, RPL30, RPL31, RPL32, RPL34, RPL37, RPL37A, RPL39, RPL4, RPL5, RPLP1, RPS10, RPS11, RPS13, RPS19, RPS20, RPS26, RPS28, RPS3, RPS4X, RPS5, RPS6KA2, RPS6KA3, RPS7, RPS8, RRM2, RXRG, SDHA, SEMA6A, SENP2, SESN3, SF3A3, SF3B4, SFRP1, SGCB, SHC1, SHC4, SHMT1, SHMT2, SLC25A4, SLC2A1, SMAD2, SMAD3, SMAD4, SMAD7, SMC1A, SMURF1, SNAI1, SNRPA, SNRPD3, SOX17, SP3, SPHK2, SPP1, SPRY2, SRC, SRRM1, SRSF2, ST6GAL1, ST8SIA1, STAM2, STAT3, STAT4, STMN1, STT3B, SUCLG1, SYNJ2, SYT1, TARS2, TBL1X, TBL1XR1, TCF7, TCF7L1, TFDP1, TFG, TGFB1, TGFBR1, THRA, TJAP1, TNFRSF19, TP53, TP73, TPX2, TRAF4, TSPO, TUBA1A, TUBA1C, TUBB, TUBB2A, TUBB2B, TUBB3, TUBB4B, TUBB6, TXNDC12, TXNL4A, U2AF1, UBA1, UBE2A, UBE2C, UBE3A, UGCG, UPP1, VASP, VDAC1, VDAC2, VDAC3, VEGFC, VIM, VRK1, WEE1, WWP2, XRN2, YARS1, YARS2, YWHAG, YWHAH, YWHAZ, ZIC2
Column: 1752-0509-5-S1-S17-S10.xls-Data_Set_3-Unnamed_1
Caption: classified with their functions using the gene sets defined previously [24] (see additional file **10**)  Additional file 10Reference networks and constituent genes  Click here for file

Genes (2374): AASS, ABAT, ABCA2, ABCB9, ABCC3, ABCC8, ABHD12B, ABHD14A, ABHD6, ABL2, ABLIM1, ABLIM2, ABLIM3, ABTB2, ABTB3, ACADL, ACAP3, ACE2, ACKR3, ACOXL, ACSBG1, ACSL6, ACSM1, ACSM3, ACTA1, ACTN1, ACTN2, ACTN4, ACVR2B, ACVRL1, ACYP2, ADAM11, ADAM15, ADAM22, ADAM9, ADAMTS16, ADAMTS6, ADARB2, ADCK5, ADCY5, ADCY9, ADD2, ADGRA2, ADGRB1, ADGRG2, ADGRL1, ADGRL2, ADGRL3, ADRA1B, ADRA2B, ADRA2C, AFAP1, AFAP1L2, AFDN, AGPAT3, AGTPBP1, AHCY, AHNAK, AHRR, AHSP, AIF1, AIF1L, AIM2, AK5, AKAP1, AKAP5, ALDH3A2, ALDH7A1, ALOX12, ALOX15, ALOX5, ALPK1, ALPL, AMBP, AMDHD1, AMER1, AMER2, AMFR, AMOTL1, ANGPTL2, ANK2, ANK3, ANKEF1, ANKRD10, ANKRD13D, ANKRD2, ANKRD6, ANO9, ANOS1, ANPEP, ANTXR2, ANXA1, ANXA2, ANXA2R, ANXA4, ANXA6, ANXA9, AOC3, AP1M2, AP1S3, AP3B2, APH1B, APOA1, APOB, APOC1, APOE, APOL3, APOLD1, ARC, ARFGEF3, ARHGAP18, ARHGAP22, ARHGAP24, ARHGAP29, ARHGAP31, ARHGAP42, ARHGAP9, ARHGDIA, ARHGEF16, ARHGEF17, ARHGEF26, ARHGEF4, ARID2, ARID3B, ARID5B, ARL2BP, ARL6IP5, ARMCX3, ARPC1B, ARRB2, ARSA, ARSJ, ART5, ASAP1, ASAP2, ASB2, ASB8, ASCL2, ASMT, ASPNAT, ASRGL1, ASS1, ASTN1, ASTN2, ASXL1, ATCAY, ATF3, ATF6, ATG7, ATOH8, ATOSB, ATP10D, ATP12A, ATP1A2, ATP1B2, ATP2A3, ATP2B4, ATP2C2, ATP4A, ATP6AP1, ATP6V0A4, ATP6V0D1, ATP6V0E1, ATP8A2, ATP8B1, ATP8B3, ATP9A, ATRN, AUNIP, AUTS2, AXIN2, AXL, B2M, B3GALT1, B3GALT5, B3GAT3, B3GNT2, B3GNT3, B3GNT4, B4GALNT4, BACE2, BACH2, BAG3, BAIAP3, BAMBI, BARX1, BBOF1, BBS5, BBS9, BCAR3, BCL11A, BCL11B, BCL2L11, BCL2L14, BCL9, BCOR, BEND4, BEND5, BEST2, BEX1, BEX2, BEX5, BHLHE22, BHMT2, BIK, BIRC3, BIVM, BMP7, BMPR2, BORCS6, BPNT2, BRME1, BRSK1, BRSK2, BSPRY, BST1, BTN3A1, BTN3A2, BTN3A3, C10orf95, C1QL2, C1QL3, C1QTNF4, C1QTNF5, C1orf210, C2CD2L, C2orf15, C6orf89, C9orf72, CA11, CA14, CA2, CA3, CA8, CABP7, CACHD1, CACNA1G, CACNA1I, CACNA2D2, CACNB2, CACNB3, CACNB4, CACNG4, CADM2, CADPS, CADPS2, CALB1, CALCOCO1, CALCOCO2, CALCR, CALD1, CALHM2, CALR3, CALU, CAMK1, CAMK1D, CAMK2N1, CAMKV, CAMP, CANT1, CAPN13, CAPN2, CAPN6, CARD6, CASP1, CASP3, CASP4, CASP5, CAST, CATSPER1, CAV1, CAV2, CAVIN1, CAVIN2, CBFA2T3, CBLC, CBLN1, CBR3, CBS, CCBE1, CCDC117, CCDC120, CCDC126, CCDC170, CCDC172, CCDC177, CCDC181, CCDC191, CCDC3, CCDC50, CCDC80, CCDC81, CCDC88B, CCDC92, CCKBR, CCL27, CCNB1IP1, CCNJ, CCPG1, CCR7, CCRL2, CCSER2, CD109, CD151, CD163L1, CD19, CD1D, CD200, CD247, CD274, CD302, CD44, CD52, CD59, CD63, CD70, CD74, CD81, CD82, CD83, CD99, CD99L2, CDADC1, CDC25A, CDC42EP1, CDC50A, CDC50B, CDH1, CDH13, CDH26, CDHR1, CDK18, CDKL5, CDKN1A, CDKN1C, CDKN2C, CDO1, CDON, CDS1, CDYL2, CEBPA, CEBPZ, CELF3, CELF4, CELF5, CELSR1, CELSR2, CELSR3, CENPV, CEP104, CEP112, CEP44, CERCAM, CERS4, CES2, CFAP184, CFAP251, CFAP263, CFAP46, CFAP95, CFD, CFH, CFHR3, CFLAR, CFTR, CGN, CGNL1, CH25H, CHD7, CHDH, CHGB, CHKA, CHMP4C, CHODL, CHRDL1, CHRDL2, CHRM3, CHRNA5, CHST10, CHST11, CHST4, CHST8, CHST9, CIB2, CIMAP3, CITED1, CKAP4, CKMT1A, CLDN10, CLDN19, CLDN3, CLDN4, CLDN6, CLDN7, CLDND2, CLEC11A, CLEC14A, CLEC2B, CLEC4A, CLEC4D, CLEC4G, CLIC6, CLIP1, CLIP3, CLIP4, CLN5, CLTRN, CLYBL, CMPK1, CMTM4, CNKSR1, CNMD, CNR1, CNRIP1, CNTFR, CNTN2, CNTNAP1, COBLL1, COCH, COL11A2, COL13A1, COL23A1, COL25A1, COL26A1, COL2A1, COL4A2, COL5A1, COL5A2, COL9A2, COL9A3, COLEC12, COLGALT1, COMMD3, COMT, COP1, COPZ2, COQ8A, CORO2A, COX6B2, COX7A1, COXFA4L3, CPA4, CPLX3, CPNE4, CPNE7, CPQ, CPSF6, CPVL, CPXM1, CPZ, CRABP2, CRAT, CRB2, CREB3L3, CREB3L4, CRHBP, CRIM1, CRISPLD1, CRMP1, CROT, CRYBB1, CRYBG2, CRYGB, CRYGD, CRYGN, CRYM, CSAG1, CSF2RA, CSGALNACT2, CSH1, CSH2, CSK, CSPG5, CSRP1, CTBS, CTH, CTHRC1, CTIF, CTNNA2, CTNND2, CTSA, CTSB, CTSO, CTSV, CUEDC1, CUL7, CUX2, CXADR, CXCL14, CXCL3, CXCR2, CXXC4, CYB561A3, CYB5R3, CYBRD1, CYP26A1, CYP2S1, CYP4V2, CYP4X1, CYP7B1, CYYR1, DAB2, DACT2, DAP, DAPK1, DAZAP2, DAZL, DBNL, DCAF1, DCBLD2, DCDC2, DCLK1, DCLK2, DCP2, DCTN3, DCUN1D2, DCX, DDC, DDR1, DDX25, DEF6, DENND1C, DENND3, DENND4A, DHDH, DHRS1, DHRS3, DIO3, DISC1, DKK1, DKK3, DKKL1, DLC1, DLG2, DLG3, DLGAP1, DLK1, DLL1, DLL3, DLX4, DMKN, DMP1, DMRTA1, DMRTB1, DNAAF3, DNAI4, DNAJB4, DNASE1L1, DNM3, DNMT3A, DNMT3B, DNMT3L, DOCK3, DOK7, DPEP1, DPF3, DPPA2, DPPA4, DPPA5, DPY19L4, DPYD, DQX1, DRAM1, DRAXIN, DRC11, DSC2, DSG2, DTNB, DTWD2, DUSP1, DUSP16, DUSP18, DUSP2, DUSP26, DUSP3, DYDC1, DYDC2, DYNLT3, E2F5, ECE1, ECE2, ECEL1, ECM1, ECRG4, EDA, EDEM1, EDEM3, EDN2, EDNRB, EEA1, EEF1A2, EFEMP2, EFHB, EFHC2, EFNA3, EFNB3, EGFL6, EGLN1, EGLN3, EGR2, EGR4, EHD2, EIF4E3, EIF5A2, ELAVL3, ELAVL4, ELF3, ELK3, ELMO3, ELMOD3, ELOVL1, ELOVL7, EME1, EMID1, EMP1, EMP3, ENG, ENO3, ENPP5, ENTPD3, ENTPD5, ENTREP1, EOMES, EPAS1, EPCAM, EPHA1, EPHA5, EPHB6, EPHX2, EPN3, EPO, EPPK1, ERAP2, ERBB2, ERBB3, ERCC6, ERICH5, ERVW-1, ESCO1, ESM1, ESPN, ESRP1, ESRP2, ESYT3, ETNPPL, ETV4, ETV7, EVA1A, EVA1B, EVC, EVI2A, EVI2B, EVI5, EXT1, EYA1, EZR, F11, F11R, F2R, F2RL2, FA2H, FAAH, FAAH2, FAAP20, FABP5, FABP6, FABP7, FADS3, FAM114A1, FAM117A, FAM117B, FAM120B, FAM124A, FAM161B, FAM184A, FAM221A, FAM222B, FAM241B, FAM3B, FAM43B, FAM50B, FAM89B, FAP, FAXC, FBLN5, FBN2, FBN3, FBP1, FBRS, FBXL16, FBXL2, FBXO16, FBXO2, FBXO32, FBXO4, FBXO6, FCHO1, FCHSD2, FCRL5, FCRLB, FEZ2, FGD3, FGD6, FGF12, FGF13, FGF19, FGF5, FGF8, FGFBP1, FGFBP2, FGFBP3, FGFR2, FGFR3, FGFR4, FHIP2B, FHL2, FICD, FILIP1, FILIP1L, FKBP1B, FKBP7, FKBP9, FLNC, FLT3, FLYWCH1, FNBP1L, FNDC3B, FNDC5, FOS, FOSL1, FOSL2, FOXA2, FOXA3, FOXC1, FOXF1, FOXH1, FOXJ1, FOXN4, FOXO1, FOXO4, FRAS1, FRAT2, FREM1, FRMD6, FRY, FRZB, FSTL1, FSTL3, FTHL17, FUT2, FXYD6, FXYD7, FYCO1, FYTTD1, FZD3, FZD5, FZD6, G6PD, GABRA5, GABRB2, GABRB3, GABRD, GADD45G, GAL, GAL3ST1, GAL3ST3, GALNS, GALNT10, GALNT12, GALNT14, GALNT15, GALNT17, GALNT6, GALNT8, GALR1, GALR2, GAREM1, GARIN1B, GAS2L1, GAS6, GAS7, GATA3, GATM, GBA1, GBE1, GBP1, GBP2, GBP3, GCA, GCH1, GCHFR, GCNT2, GDAP1, GDAP1L1, GDF3, GFRA2, GGTLC1, GH1, GH2, GIGYF1, GIT2, GJA1, GJB2, GJB5, GJB7, GLB1, GLCE, GLDC, GLI1, GLIPR1, GLRB, GLS, GLS2, GLTP, GLYATL1, GNAL, GNAZ, GNG11, GNG4, GNG7, GNPDA2, GNPTG, GNS, GOLGA1, GOLT1A, GPC3, GPC4, GPER1, GPLD1, GPM6A, GPM6B, GPR135, GPR143, GPR155, GPR160, GPR19, GPR26, GPR27, GPR62, GPR68, GPR87, GPRASP3, GPRC5A, GPRC5B, GPRC5C, GPT2, GRB14, GRB7, GREB1, GRHL2, GRHL3, GRINA, GRM3, GRM4, GRM8, GRN, GRPR, GRTP1, GSC, GSDME, GSE1, GSTK1, GSTM1, GSTM3, GSTO2, GSTT4, GUCA1A, GUCY1A2, GUCY2C, GUK1, GULP1, H3C1, H3C10, H6PD, HACD4, HAPLN4, HAS1, HAS3, HBA2, HCFC2, HCK, HEBP1, HECA, HECW2, HELB, HEMK1, HEPH, HERC4, HERC5, HES5, HESX1, HEXA, HEXB, HEYL, HFM1, HIC1, HIC2, HLA-A, HLA-DOA, HLA-DQB1, HLA-DRA, HLA-DRB4, HLA-DRB5, HLA-E, HLA-F, HLA-G, HMGN3, HMGN5, HOMER1, HOMER2, HOMER3, HOOK1, HOXA4, HOXA5, HOXA7, HOXB2, HOXB3, HOXB4, HOXB5, HOXB7, HPCA, HPCAL1, HPDL, HPGD, HPN, HPS1, HRH1, HRH3, HS1BP3, HS3ST5, HS6ST2, HS6ST3, HSD11B1, HSD11B2, HSD17B2, HSPA1A, HSPA5, HSPB1, HTR1A, HTR2C, HTR3A, HUS1B, HYI, ICAM1, ID4, IDO1, IDS, IDUA, IFFO1, IFI16, IFI27, IFI27L2, IFI44, IFI44L, IFI6, IFIT1, IFIT2, IFIT3, IFITM1, IFNLR1, IGF2BP1, IGFBP2, IGFBP4, IGFBP7, IGFBPL1, IGSF21, IGSF3, IGSF9, IKBIP, IL10RB, IL11RA, IL12RB2, IL13RA1, IL13RA2, IL17RB, IL17RD, IL1RAP, IL23A, IL2RB, IL34, IL4I1, IL6ST, IL7R, ILF3, INAVA, INF2, ING1, ING5, INHBB, INKA1, INPP1, INPP4B, INPP5J, INSM1, INSR, INVS, IQGAP2, IRAK1, IRAK4, IRF1, IRF4, IRF9, IRX3, ISL1, ISYNA1, ITFG1, ITGA2, ITGA2B, ITGA3, ITGA4, ITGA5, ITGA7, ITGA9, ITGB1, ITGB1BP2, ITGB3, ITGBL1, ITLN2, ITPK1, ITPRID2, ITPRIPL1, JADE1, JAK2, JAKMIP2, JAML, JARID2, JHY, JMY, JOSD1, JOSD2, JPH1, JPH3, KALRN, KANK2, KANSL1, KATNAL1, KBTBD11, KBTBD8, KCNA1, KCNA5, KCNA7, KCNAB1, KCNC1, KCNE3, KCNG3, KCNH2, KCNH6, KCNJ1, KCNJ10, KCNJ12, KCNJ4, KCNK10, KCNK12, KCNK13, KCNK17, KCNK4, KCNK5, KCNMA1, KCNMB4, KCNN1, KCNN3, KCNQ5, KCNV1, KCTD10, KCTD12, KCTD14, KDELR3, KDF1, KDM2B, KDM5B, KDM6A, KHDRBS2, KIAA1549L, KIF1A, KIF1B, KIF21A, KIF21B, KIFAP3, KIFC3, KIRREL2, KLB, KLF12, KLF15, KLF2, KLF8, KLHDC1, KLHDC8A, KLHDC9, KLHL14, KLHL22, KLHL23, KLHL34, KLK1, KLK10, KLK13, KLK6, KLK8, KLKB1, KMT5B, KMT5C, KREMEN2, KRT222, KRT8, KRT80, KRTAP12-2, KRTCAP3, KRTDAP, L1TD1, LAD1, LAMA4, LAMB3, LAMC1, LAMC3, LAMP2, LAMP5, LAPTM4B, LARGE2, LCK, LDHD, LEFTY1, LEFTY2, LEPROT, LGALS1, LGALS12, LGALS2, LGALS7, LGALS8, LGALSL, LGI2, LGI3, LGI4, LGR4, LGR6, LGSN, LHFPL1, LHX2, LHX4, LHX6, LIMD2, LIMS2, LIN28A, LIN28B, LMF2, LMNA, LNPEP, LOX, LOXL1, LOXL2, LPAR2, LPAR4, LPCAT2, LPIN1, LPL, LPXN, LRAT, LRATD2, LRFN2, LRG1, LRIG2, LRP10, LRP2, LRRC17, LRRC3B, LRRC4, LRRC61, LRRC8B, LRRK2, LRRN1, LRRN2, LRRTM1, LRRTM3, LRRTM4, LSR, LTBP2, LTBP3, LTBR, LURAP1L, LY96, LYG2, LZTR1, MAD2L2, MAFK, MAGI1, MAL2, MAMLD1, MAN1B1, MAN2A2, MAN2B2, MANEAL, MAP1LC3B, MAP2K6, MAP3K12, MAP3K13, MAP3K15, MAP3K6, MAP3K7CL, MAP4K1, MAP7, MAP7D1, MAPK11, MAPK4, MAPRE3, MARK1, MARVELD1, MARVELD2, MARVELD3, MAST1, MAT1A, MATK, MATN4, MB, MBD2, MBNL1, MBNL2, MBOAT7, MCHR1, MCOLN1, MCOLN3, MDN1, ME3, MECOM, MED12L, MED15, MEGF10, MEGF11, MEIS1, MEIS2, MET, METTL21A, MFSD1, MFSD12, MGAT2, MGAT4B, MGAT4C, MGLL, MICA, MICAL2, MID2, MIGA1, MLF1, MMP1, MMP14, MMP23B, MMP25, MMP9, MNX1, MOB3A, MORC4, MOV10L1, MPP2, MPP7, MPPED1, MPPED2, MPV17L, MR1, MRAP2, MRC2, MREG, MRPL2, MRS2, MSN, MSRA, MSRB3, MT1B, MT1F, MT1H, MT1X, MT2A, MTA3, MTARC1, MTF2, MTMR11, MTMR6, MTMR8, MTTP, MUCL3, MVP, MXD4, MXRA7, MYB, MYBPC2, MYCN, MYH11, MYH2, MYH6, MYH9, MYL11, MYL7, MYO5A, MYO5C, MYO9B, MYOF, MYOZ3, MYRFL, N4BP2, NAAA, NAALADL1, NABP1, NAGLU, NALF2, NANOG, NANOS1, NAP1L2, NAV1, NAV3, NBL1, NBPF15, NCAN, NCEH1, NCR1, NCR3, NDRG1, NDRG2, NDST2, NDUFAF7, NEBL, NECAB1, NECAP2, NECTIN1, NEDD4, NEFH, NEGR1, NEK11, NEK6, NEK8, NELL2, NEXN, NF2, NFAT5, NFATC4, NFE2, NFIC, NFIX, NFKB1, NGEF, NGFR, NHERF1, NHERF2, NHS, NID1, NIN, NIPSNAP3A, NIPSNAP3B, NKAIN1, NKAIN4, NKD1, NKD2, NKX6-2, NLGN3, NLGN4X, NLGN4Y, NLRC5, NLRP12, NLRP2, NLRP7, NMNAT1, NMNAT2, NMNAT3, NMRK2, NMU, NMUR1, NNMT, NNT, NOCT, NOD2, NODAL, NOL3, NOS1AP, NOS2, NOXO1, NPAS1, NPAS4, NPDC1, NPFF, NPHS1, NPL, NPNT, NPPB, NPPC, NPR2, NPTX2, NPY, NPY2R, NPY5R, NQO1, NR0B1, NR2F2, NRGN, NRN1L, NRP1, NRTN, NRXN1, NRXN2, NSUN7, NT5DC1, NT5E, NTF4, NTN4, NTRK3, NTS, NUCB2, NUDT10, NUDT18, NUP160, NUP210, NUP62CL, NUTM1, NXPH2, OAF, OCLN, ODAD4, OFD1, OGDHL, OLFM2, OLIG3, ONECUT2, OPCML, OPTN, OR1D2, ORAI2, ORAI3, ORM2, OS9, OSBPL10, OSBPL5, OSCAR, OSGIN1, OTX2, OVOL1, OVOL2, OXGR1, OXNAD1, OXSM, P2RX4, P2RX7, P2RY1, P3H1, P3H3, P3H4, P4HA2, P4HA3, P4HB, PACSIN1, PADI2, PADI3, PAGE4, PAK5, PAK6, PALD1, PALLD, PALM, PAM, PAPLN, PAPSS2, PAQR6, PAQR9, PARD3B, PARD6A, PARD6B, PARM1, PARP3, PARP8, PARP9, PARVA, PASK, PATJ, PATZ1, PAX8, PAXBP1, PBX1, PCCA, PCDH11Y, PCDH17, PCDH19, PCDH8, PCDHA1, PCDHA5, PCDHAC1, PCDHAC2, PCDHB2, PCDHB5, PCDHGB4, PCGF5, PCOLCE2, PCP4, PCSK1, PCSK4, PCSK6, PCSK9, PCYT1B, PDCD1LG2, PDCD2L, PDCL2, PDE1B, PDE1C, PDE3B, PDE6B, PDE7A, PDE7B, PDE9A, PDGFC, PDK3, PDLIM4, PDLIM5, PDLIM7, PDPN, PDZD2, PDZD4, PEA15, PELI2, PEX6, PFN4, PGAM2, PGAP3, PGBD3, PGBD5, PGCKA1, PHACTR1, PHACTR3, PHC1, PHC2, PHF21B, PHGDH, PHLDB1, PIANP, PIEZO1, PIM1, PIP5K1C, PIPOX, PITRM1, PITX2, PKD1, PKIG, PKP3, PLA2G10, PLA2G15, PLA2G3, PLA2G7, PLAAT1, PLAAT2, PLAAT3, PLAC8, PLAGL1, PLAT, PLAUR, PLCD4, PLCH1, PLD5, PLEC, PLEKHA7, PLEKHG3, PLEKHG6, PLEKHH1, PLEKHM1, PLOD1, PLOD3, PLP2, PLPPR2, PLPPR5, PLS1, PLSCR3, PLSCR4, PMEL, PML, PMP22, PNCK, PNMA3, PNMT, PNN, PODXL, PODXL2, POLD4, POLH, POLK, POLR3GL, POMC, POMT1, PON2, PON3, POSTN, POU2F3, POU3F4, POU5F1, PPARA, PPARGC1A, PPARGC1B, PPFIA3, PPFIA4, PPL, PPM1B, PPM1E, PPM1J, PPP1R14A, PPP1R14C, PPP1R17, PPP1R1A, PPP1R1B, PPP1R3B, PPP1R3C, PPP1R9B, PPP2R2B, PPP2R2C, PPP2R5B, PPP3CC, PRAF2, PRDM11, PRDM13, PRDM14, PRG2, PRKCA, PRKCG, PRKCQ, PRKCZ, PRKX, PRNP, PROC, PROCA1, PRODH, PROK2, PROM1, PROSER1, PRPH, PRR15L, PRRG4, PRSS16, PRSS22, PRSS8, PSAT1, PSCA, PTAFR, PTBP2, PTCHD1, PTGFR, PTGIR, PTGIS, PTP4A3, PTPN3, PTPN4, PTPN6, PTPRD, PTPRZ1, PTTG1IP, PTX3, PURA, PVALB, PVR, PXDC1, PXK, PYROXD2, QRFPR, QSER1, QSOX1, RAB11FIP1, RAB11FIP4, RAB11FIP5, RAB15, RAB17, RAB20, RAB25, RAB29, RAB32, RAB33A, RAB36, RAB37, RAB39B, RAB3C, RAB3IP, RAB40B, RAB42, RAB6B, RAC2, RAC3, RAI1, RALGPS1, RAMP3, RAP1GAP, RAP1GAP2, RAPGEF3, RAPGEFL1, RASD1, RASGEF1A, RASGEF1B, RASGRP2, RASGRP3, RASL12, RAX, RBFOX1, RBM11, RBM15, RBM38, RBP4, RBP7, RBPMS2, RCAN1, RCC2, RDH12, RDM1, RECK, REEP1, REEP6, RELN, RESF1, RET, RETSAT, REV3L, RFLNA, RFTN1, RFTN2, RFX2, RFX3, RGCC, RGL1, RGMA, RGS16, RGS2, RGS4, RHBDF1, RHBDL3, RHBG, RHOC, RHOH, RHOU, RHOV, RIC3, RIMKLA, RIMS3, RIMS4, RIN1, RIN2, RIN3, RIPK4, RIPOR1, RIPOR2, RIPPLY2, RIPPLY3, RIT1, RLN1, RLN2, RNASE4, RNASEL, RND1, RNF125, RNF128, RNF14, RNF144A, RNF148, RNF175, RNF39, RNF44, RNH1, RNPEPL1, ROBO4, ROR1, RORB, RPGRIP1, RPL10, RPRM, RPRML, RPS6KA1, RPS6KA4, RRAGD, RRAS, RSPH14, RTN4R, RTP1, RUNDC3A, RUNX1, RUNX3, RUSC2, RWDD2B, RYR1, RYR2, RYR3, S100A11, S100A16, S100A2, S100A3, S100A6, S100B, S100Z, SACK1B, SACK1E, SACK1F, SACK1H, SALL2, SALL3, SALL4, SAMD4A, SAMD9, SAMD9L, SBSPON, SCAMP5, SCAND3, SCARB2, SCG3, SCGB3A2, SCML1, SCML2, SCN2B, SCN4A, SCN4B, SCNN1A, SCT, SDCCAG8, SDF4, SDK1, SDSL, SELENOM, SELENOV, SEMA3C, SEMA4C, SEMA4D, SEMA4F, SEMA5B, SEMA6A, SEMG1, SEPHS1, SERBP1, SERINC3, SERPINA5, SERPINB2, SERPINB3, SERPINB4, SERPINB6, SERPINB8, SERPINE1, SESN3, SETBP1, SETD6, SETD7, SEZ6L2, SFN, SFRP2, SFRP5, SFT2D2, SFTPD, SFXN3, SGIP1, SH2B2, SH2D3A, SH3BGRL2, SH3GL3, SH3PXD2A, SHD, SHF, SHISA2, SHISA4, SIL1, SINHCAF, SIRT1, SIRT2, SIT1, SKAP2, SKP2, SLAIN1, SLC10A3, SLC10A4, SLC12A4, SLC12A8, SLC13A5, SLC15A4, SLC16A1, SLC16A10, SLC16A3, SLC16A4, SLC16A9, SLC18A2, SLC1A3, SLC22A2, SLC25A18, SLC25A27, SLC25A45, SLC26A2, SLC27A2, SLC27A5, SLC27A6, SLC29A2, SLC29A3, SLC2A3, SLC2A4, SLC30A2, SLC30A3, SLC30A4, SLC31A2, SLC32A1, SLC35B3, SLC35C1, SLC35D1, SLC39A13, SLC4A11, SLC51A, SLC52A3, SLC5A12, SLC6A15, SLC6A4, SLC7A10, SLC7A3, SLC7A5, SLC7A8, SLC9A1, SLC9D1, SLCO1A2, SLCO1B1, SLCO4A1, SLCO4C1, SLCO5A1, SLFN13, SLFN5, SLITRK3, SMAD3, SMAP2, SMARCC1, SMARCD3, SMCO4, SMIM11, SMIM29, SMO, SMOC2, SMPD1, SMPDL3B, SMPX, SMTN, SMTNL2, SMURF2, SNAI3, SNPH, SNTB2, SNTG2, SNX10, SNX14, SNX29, SOHLH2, SORBS1, SORCS1, SORCS3, SORL1, SOST, SOSTDC1, SOWAHA, SOX11, SOX2, SOX21, SOX8, SP110, SP140, SP4, SP5, SP8, SPACA9, SPARC, SPARCL1, SPATA18, SPATA20, SPATS2, SPHK1, SPIB, SPIN3, SPINK1, SPINK2, SPINT1, SPINT2, SPMIP5, SPON1, SPRYD3, SPTB, SPTBN2, SPTSSB, SQOR, SQSTM1, SRCIN1, SRGAP1, SRPX2, SRSF12, SSBP3, SSC4D, SSH1, SSTR2, ST14, ST3GAL1, ST6GAL1, ST6GAL2, ST8SIA3, ST8SIA5, STAC2, STAG3, STAR, STARD13, STARD4, STAT6, STIM1, STING1, STK17A, STK32A, STK32B, STK33, STMN4, STOML1, STOX1, STOX2, STRBP, STX12, STXBP2, STXBP5, SULT1C2, SULT4A1, SUN2, SURF6, SUSD1, SV2B, SYK, SYN2, SYN3, SYNC, SYNDIG1, SYNE1, SYNE2, SYNE3, SYNE4, SYNGAP1, SYNGR3, SYNJ1, SYNPR, SYT12, SYT13, SYT17, SYT3, SYT4, SYT6, SYTL1, SYTL3, SYTL4, TAC1, TACC1, TANK, TAOK3, TAP1, TAPBP, TAPBPL, TBC1D10A, TBC1D10C, TBC1D2, TBC1D2B, TBC1D8B, TBC1D9, TBC1D9B, TBX2, TBXA2R, TC2N, TCEAL1, TCEAL2, TCF15, TCF3, TCF7L1, TCIRG1, TCOF1, TCTA, TDRD7, TDRKH, TDRP, TEKT2, TEKT3, TENT5B, TERF1, TERF2IP, TESC, TESK1, TESK2, TESMIN, TEX14, TEX15, TEX261, TEX29, TFAP2C, TFCP2L1, TFF3, TFPI, TGFA, TGFB1I1, TGFBI, TGFBR2, TGIF2, TGM2, TGOLN2, THAP2, THAP9, THBS1, THBS4, THEM6, THOC6, THSD4, TICAM1, TIGD3, TIGD4, TIGD6, TIMP1, TJP3, TK2, TLCD3B, TLN1, TLR1, TLR2, TLR6, TM2D1, TM7SF2, TMBIM1, TMC4, TMC5, TMED3, TMEFF1, TMEM108, TMEM109, TMEM120A, TMEM121B, TMEM125, TMEM139, TMEM140, TMEM145, TMEM151A, TMEM154, TMEM171, TMEM182, TMEM187, TMEM217, TMEM25, TMEM263, TMEM266, TMEM38A, TMEM43, TMEM50B, TMEM52, TMEM61, TMEM74, TMEM74B, TMEM87B, TMEM8B, TMEM92, TMEM9B, TMOD3, TMPRSS13, TMPRSS2, TMUB2, TNFRSF14, TNFRSF8, TNFSF11, TNFSF12, TNFSF13B, TNFSF4, TNIP3, TNK1, TNNC1, TNNI3, TNNT2, TNRC6A, TNS1, TNS2, TOLLIP, TOP1MT, TP53I13, TP53I3, TP53INP2, TPD52, TPM1, TPP1, TRADD, TRAF4, TRAK1, TRAK2, TRAM2, TRAPPC6A, TREM2, TREX1, TRIB1, TRIM24, TRIM36, TRIM38, TRIM4, TRIM54, TRIM8, TRO, TRPM3, TRPM4, TRPM6, TRPV2, TSACC, TSPAN14, TSPAN2, TSPAN33, TSPAN7, TSPEAR, TSPO, TSPOAP1, TTC3, TTN, TTYH1, TTYH2, TTYH3, TUBB2B, TUBB6, TWNK, TWSG1, TXLNG, TXNDC11, TXNDC16, TXNIP, TYK2, UACA, UAP1L1, UBA7, UBE2J1, UBXN6, UCMA, UCP1, UGT3A2, UGT8, UHMK1, ULBP2, UNC45B, UNC5CL, UNC5D, UNC79, UPK1A, USP28, USP3, USP44, USP49, USP51, USP9X, VAMP5, VASH2, VAV3, VCX, VCX2, VEGFC, VENTX, VEPH1, VGF, VGLL3, VIL1, VIPR1, VLDLR, VPS13C, VPS16, VPS50, VPS9D1, VRTN, VSIR, VSNL1, VSX1, VWA1, WASHC3, WDR37, WFDC2, WFIKKN1, WIF1, WIPF1, WIPI1, WLS, WNK2, WNK3, WNT10B, WNT11, WNT3A, WNT4, WWC1, WWOX, XAF1, XCL1, XK, XKR4, XKR6, YAF2, YBX2, YIPF5, YPEL5, ZAR1, ZBTB1, ZBTB20, ZBTB24, ZBTB32, ZBTB39, ZBTB4, ZBTB44, ZBTB47, ZBTB9, ZC4H2, ZDHHC11, ZDHHC22, ZDHHC23, ZDHHC24, ZEB2, ZFHX2, ZFHX4, ZFP42, ZFP69B, ZFPM2, ZFYVE28, ZHX3, ZIC2, ZIC3, ZIC5, ZIK1, ZKSCAN2, ZMAT4, ZMYM2, ZNF100, ZNF114, ZNF154, ZNF165, ZNF195, ZNF219, ZNF226, ZNF232, ZNF25, ZNF253, ZNF267, ZNF273, ZNF286A, ZNF296, ZNF331, ZNF333, ZNF334, ZNF343, ZNF365, ZNF398, ZNF418, ZNF423, ZNF429, ZNF43, ZNF436, ZNF462, ZNF48, ZNF483, ZNF488, ZNF493, ZNF503, ZNF519, ZNF532, ZNF543, ZNF544, ZNF549, ZNF551, ZNF557, ZNF567, ZNF569, ZNF571, ZNF575, ZNF577, ZNF589, ZNF608, ZNF613, ZNF614, ZNF620, ZNF626, ZNF649, ZNF660, ZNF670, ZNF675, ZNF676, ZNF678, ZNF681, ZNF682, ZNF711, ZNF714, ZNF721, ZNF786, ZNF804A, ZNF85, ZNF91, ZNF92, ZNFX1, ZNRF2, ZSCAN25, ZSCAN29, ZZEF1
Column: 1752-0509-5-S1-S17-S7.xls-Data_Set_1-Additional_file_7_List_of_2_502_genes_in_the_expression_signature_together_with_the_fold-changes_in_expression_levels_and_FDR_values
Caption: hiPSCs, as compared to the parental SCs (Fig. 2B and see also additional file **7**)  Additional file 7List of 2,502 genes in the expression signature, together with the fold-changes in expression levels and FDR values. The fold-change values are listed for the minimum values among the four sets of comparisons between iPSCs and SCs (+, iPSCs>SCs; -, iPSCs<SCs), and the FDR values shown are the maximum values among these sets  Click here for file

Genes (237): A4GALT, ABL1, ACTB, ACTN1, ACTN4, ACVR2A, ADRB3, ALG3, ALG8, ANAPC11, ANAPC4, ANAPC5, ANXA6, ARPC5, ARPC5L, ATF2, ATF3, ATM, ATP1B1, ATP1B2, ATP6V0D1, ATP6V1A, ATP6V1F, ATP6V1G2, B3GNT3, B3GNT5, B4GALT3, BAIAP2, BAX, BCL2L11, BDNF, BIRC2, BIRC5, BNIP3L, BUB1B, CACYBP, CAMK2D, CASP2, CASP3, CBL, CCND1, CCND2, CCND3, CCNE1, CCNG1, CDC14A, CDC14B, CDC20, CDC25B, CDC26, CDH1, CDK4, CDKN1B, CHRM3, CISH, CLDN14, CNN2, COL1A1, COL5A3, COL6A1, CREB3L4, CSNK1A1, CTNNA1, CTNNB1, CXXC4, CYFIP1, DAAM1, DAXX, DDB2, DDIT3, DIAPH1, DPAGT1, DUSP1, DUSP6, E2F3, E2F4, EDA, EDN1, ELK1, EXT1, FGF19, FGF4, FGFR2, FN1, FOXO1, FOXO3, FZD10, FZD2, FZD8, GADD45A, GADD45G, GALNT7, GBA2, GCNT2, GJA1, GJB3, GJB5, GLI1, GNA13, GTSE1, HDAC2, HELLS, HHIP, HS3ST3B1, HS6ST2, ID2, IGFBP2, IL20RA, IL23A, INA, IRF9, ITGA1, ITGA9, JAK3, JAM2, JUN, JUND, KCNJ3, KIT, LAMA1, LAMC2, LEFTY1, LEFTY2, LMNB1, MAN1A2, MAP2K3, MAP2K5, MAP3K6, MAP4K4, MAPK11, MAPK8IP2, MAPKAPK3, MAX, MCL1, MCM3, MCM7, MGAT1, MLH1, MSN, MYC, MYL11, MYL4, NCOA4, NECTIN2, NECTIN3, NFAT5, NFATC1, NFATC2, NFATC3, NFATC4, NFKBIA, NODAL, NRAS, OGT, ORC2, PARP1, PERP, PIAS4, PIM1, PLA2G6, PLCB3, PLCG2, PORCN, PPM1A, PPM1J, PPP1CA, PPP1CC, PPP2R1A, PRKDC, PRPH, PSEN1, PTCH1, PTCH2, PTPN6, RAC1, RASGRP2, RB1, RBL2, RDX, RGS10, RGS11, RGS16, RIPK1, RPS6KA2, RPS6KA3, RRM2, RXRG, SENP2, SESN3, SFRP1, SMAD2, SMAD3, SMAD4, SMAD7, SMC1A, SMURF1, SNAI1, SOX17, SPP1, SPRY2, SRC, ST6GAL1, ST8SIA1, STAM2, STAT3, STAT4, STMN1, STT3B, TBL1X, TBL1XR1, TCF7, TCF7L1, TFDP1, TFG, TGFB1, TGFBR1, TJAP1, TNFRSF19, TP53, TP73, TUBA1A, TUBA1C, TUBB, TUBB2A, TUBB2B, TUBB3, TUBB4B, TUBB6, UGCG, VASP, VEGFC, VIM, WEE1, YWHAG, YWHAH, YWHAZ, ZIC2
Column: 1752-0509-5-S1-S17-S11.xls-Data_Set_4-Unnamed_2
Caption: of 76 genes that fulfilled these conditions (Fig. 3A and see also additional file **11**)  Additional file 11Details of the network signature. The characters in the above list are colored, according to the classification of biological function shown in Figure 2A  Click here for file

Genes (14): B3GALT1, B3GALT5, B3GNT2, B3GNT3, FUT2, GALNT10, GALNT12, GALNT14, GALNT15, GALNT6, GALNT8, GCNT2, ST3GAL1, ST6GAL1
Column: 1752-0509-5-S1-S17.nxml--Glycosyltransferase
Caption: network signatures and between the expression and glycan signatures, we identified a total of **1**  Relationships between glycosyltransferase expression, network, and glycan signatureST6GAL1B3GNT3GCNT2ST3GAL1FUT2GALNT6GALNT8GALNT10GALNT12GALNT14GALNTL2B3GALT5B3GALT1B3GNT2

Genes (57): ALG3, B3GALT1, B3GALT2, B3GALT4, B3GALT5, B3GNT2, B3GNT5, B4GALNT3, B4GALNT4, B4GALT1, B4GALT2, B4GALT3, B4GALT4, B4GALT5, FUT1, FUT2, FUT3, FUT4, FUT5, FUT6, FUT7, FUT8, FUT9, GALNT1, GALNT10, GALNT11, GALNT12, GALNT13, GALNT14, GALNT15, GALNT16, GALNT18, GALNT2, GALNT3, GALNT4, GALNT5, GALNT6, GALNT7, GALNT8, GALNT9, HEXB, MGAT3, MGAT5, MGAT5B, ST3GAL1, ST3GAL2, ST3GAL3, ST3GAL4, ST3GAL5, ST3GAL6, ST6GAL1, ST6GAL2, ST6GALNAC1, ST6GALNAC3, ST6GALNAC4, ST6GALNAC5, ST6GALNAC6
Column: 1752-0509-5-S1-S17-S12.xls-Data_Set_5-Unnamed_6
Caption: expression profiles of the glycosyltransferases and the corresponding lectin fluorescence intensities (see additional file **12**)  Additional file 12Lectin-glycan-glycosyltransferase relationships and correlations of lectin array intensities with glycosyltransferase expression patterns. Lectins with FDR<0.05 are colored red. The glycosyltransferases in the expression signature are indicated by a circle in the column "Expression signature" in "Gene expression". The Pearson's correlation coefficients between the lectin signal intensities and the expression profiles of the corresponding glycosyltransferases are listed, together with the significance probabilities. The original lectin array data can be obtained by request to HT or JH  Click here for file

Paper: PMC3121117
